Paper: PMC10186118
Gene lists read by software from the paper's tables and supplementary files (Rummagene). Names were converted to human gene symbols, whatever the organism studied; row order is not kept.

Column: aair-15-303-s001.xls-aair-15-303-s001-Supplementary_Table_S1_Primer_sequences_used_for_quantitative_real-time_polymerase_chain_reaction
Caption: the expression of GAPDH. Sequences of primers used in this study are listed in **Supplementary Table S1**  Supplementary Table S1Primer sequences used for quantitative real-time polymerase chain reaction
Genes (5): GAPDH, IL13, IL4, S100A8, S100A9
